Paper: PMC12583256
Source: Rummagene, which extracts columns of genes from supplementary tables. Genes are given as human symbols even where the study used another organism, and not in the table's order.

Column: 40643_2025_Article_965.nxml-Table_2-Target
Genes (8): SRC ESR1 EGFR AKT1 SIRT1 AR JUN HSP90AA1
